Source: Rummagene, which extracts columns of genes from supplementary tables. Genes are given as human symbols even where the study used another organism, and not in the table's order.

Genes (14): BCL2, ATM, ATRX, ABL1, ALK, ASXL1, APC, ARID1A, ABL2, BCOR, BCORL1, ADAMTS13, BCL6, ACTR5
Column: 41392_2021_606_MOESM1_ESM.docx-4-ABCA12
Caption: groups. The patients’ demographics and baseline characteristics at diagnosis are detailed in Supplementary Table **S1**  Supplementary materials

Genes (15): CXCR4, CRLF2, BRAF, CCND3, CDC27, CXCL12, CDKN2A, CALR, CYLD, CUX1, CREBBP, CBL, CD101, CEBPA, CSF3R
Column: 41392_2021_606_MOESM1_ESM.docx-4-BLM
Caption: groups. The patients’ demographics and baseline characteristics at diagnosis are detailed in Supplementary Table **S1**  Supplementary materials

Genes (15): FAT1, DNMT1, DDX41, ETNK1, FBXW7, DNM2, EZH2, DNMT3A, TENT5C, EGFR, DIS3, DDX18, ETV6, EP300, EPHA7
Column: 41392_2021_606_MOESM1_ESM.docx-4-CYP3A4
Caption: groups. The patients’ demographics and baseline characteristics at diagnosis are detailed in Supplementary Table **S1**  Supplementary materials

Genes (15): JAK2, GATA1, IRF6, IDH1, HAVCR2, GATA3, IKZF1, IL3RA, GATA2, JAK1, IRF4, FLT3, IL7R, GNAS, IDH2
Column: 41392_2021_606_MOESM1_ESM.docx-4-FGFR3
Caption: groups. The patients’ demographics and baseline characteristics at diagnosis are detailed in Supplementary Table **S1**  Supplementary materials

Genes (14): KDM5A, KIT, KMT2C, KDM2B, KMT2D, MECOM, KMT2A, MYC, KDM6A, MN1, MPL, KRAS, KMT2E, KMT2B
Column: 41392_2021_606_MOESM1_ESM.docx-4-JAK3
Caption: groups. The patients’ demographics and baseline characteristics at diagnosis are detailed in Supplementary Table **S1**  Supplementary materials

Genes (15): PRDM1, NSD2, NOTCH2, NF1, SAMHD1, PHF6, NPM1, RELN, RUNX1, NOTCH1, PDGFRB, NRAS, PIGA, PTPN11, PTEN
Column: 41392_2021_606_MOESM1_ESM.docx-4-MYD88
Caption: groups. The patients’ demographics and baseline characteristics at diagnosis are detailed in Supplementary Table **S1**  Supplementary materials

Genes (12): SF3B1, TAL1, SF1, SOCS1, STAG1, STAG2, STAT3, SH2B3, SUZ12, SRSF2, SETD2, TCF3
Column: 41392_2021_606_MOESM1_ESM.docx-4-SETBP1
Caption: groups. The patients’ demographics and baseline characteristics at diagnosis are detailed in Supplementary Table **S1**  Supplementary materials

Genes (14): TPMT, TRAF3, U2AF1, TET2, TP53, UBA2, ZRSR2, TNFAIP3, XPO1, WT1, TNFSF13B, TET1, ZEB2, TLX3
Column: 41392_2021_606_MOESM1_ESM.docx-4-TERT
Caption: groups. The patients’ demographics and baseline characteristics at diagnosis are detailed in Supplementary Table **S1**  Supplementary materials

Genes (20): EP300, SF3B1, EZH2, TET1, CEBPA, SH2B3, DNMT1, BCL6, DNMT3A, DDX18, U2AF1, RUNX1, BCOR, ASXL1, KDM6A, IL7R, IL3RA, CD101, FAT1, TP53
Column: 41392_2021_606_MOESM1_ESM.docx-7-Gene
Caption: groups. The patients’ demographics and baseline characteristics at diagnosis are detailed in Supplementary Table **S1**  Supplementary materials

Genes (12): U2AF1, TET1, SF3B1, FAT1, EZH2, DNMT3A, DNMT1, TET2, RUNX1, EP300, TP53, DDX18
Column: 41392_2021_606_MOESM1_ESM.docx-8-Variable; 41392_2021_606_MOESM1_ESM.docx-12-Gene
Caption: groups. The patients’ demographics and baseline characteristics at diagnosis are detailed in Supplementary Table **S1**  Supplementary materials

Paper: PMC8310889
